Paper: PMC5300266
Gene lists read by software from the paper's tables and supplementary files (Rummagene). Names were converted to human gene symbols, whatever the organism studied; row order is not kept.

Column: pone.0170517.s001.docx-0-gene
Caption: syndrome, motor neuron disease, arthrogryposis multiplex congenita, and other myopathies.[23] Among them, 25 genes (**S1 Table**)  Congenital muscular dystrophy related genes in the capture probe library.(DOCX)  Click here for additional data file
Genes (25): ALG13, B3GALNT2, CHKB, COL6A1, COL6A2, COL6A3, CRPPA, DNM2, DPM1, DPM2, FHL1, FKRP, FKTN, GMPPB, ITGA7, LAMA2, LARGE1, POMGNT1, POMGNT2, POMK, POMT1, POMT2, RXYLT1, SELENON, TCAP
